Paper: PMC3857159
Source: Rummagene, which extracts columns of genes from supplementary tables. Genes are given as human symbols even where the study used another organism, and not in the table's order.

Column: mv-v19-2487.nxml--Gene
Caption: of 15 families had a causative homozygous mutation in one of the genes screened (**Table 2**)  Mutations found in this studyIMPG2PDE6BRLBP1NR2E3RP1C2ORF71CNGB1PDE6A
Genes (7): CNGB1, IMPG2, NR2E3, PDE6A, PDE6B, RLBP1, RP1
